Paper: PMC12229512
Gene lists read by software from the paper's tables and supplementary files (Rummagene). Names were converted to human gene symbols, whatever the organism studied; row order is not kept.

Column: 41467_2025_61371_MOESM1_ESM.pdf-0-Target
Genes (6): CLDN5 GAPDH IL10 TJP1 UCP1 YBX3

Column: 41467_2025_61371_MOESM1_ESM.pdf-1-Unnamed_0
Genes (7): CD36 CD68 FABP4 IL10RA PECAM1 PTPRC STAT3
